Paper: PMC11502132
Source: Rummagene, which extracts columns of genes from supplementary tables. Genes are given as human symbols even where the study used another organism, and not in the table's order.

Column: CRIM2024-4278595.nxml-Table_2-Phenotype
Genes (10): AK2, CORO1A, DCLRE1C, JAK3, LAT, LCP2, LIG4, NHEJ1, PRKDC, PTPRC
